Paper: PMC8959132
Gene lists read by software from the paper's tables and supplementary files (Rummagene). Names were converted to human gene symbols, whatever the organism studied; row order is not kept.

Column: Table_1.xlsx-Sheet0-Unnamed_2
Caption: The original contributions presented in the study are included in the article/ **Supplementary Material**  Click here for additional data file
Genes (54): JUN MDM2 PPARG MET IL2 RELA CDK4 IL10 CCND3 MMP2 PTGS1 PTGS2 INSR CDKN1A BIRC5 IL4 PTGES CASP7 PIK3CG PRKACA DPP4 AR NFKBIA NUF2 ERBB2 TP53 CASP9 ADCY2 CD40LG CASP3 AKT1 IFNG MMP9 EGFR MAPK1 CCNB1 IL6 PRSS1 ICAM1 BCL2L1 HSP90AA1 RB1 TOP2A HMOX1 MMP1 SLC2A4 XDH MCL1 PCNA TOP1 APP TNF NCOA2 TYR
